Paper: PMC7615972
Gene lists read by software from the paper's tables and supplementary files (Rummagene). Names were converted to human gene symbols, whatever the organism studied; row order is not kept.

Column: EMS195897-supplement-Supplementary_Materials.pdf-6-Cachd1
Genes (5): FZD7, ACTB, AXIN2, CCND1, CACHD1
